Paper: PMC10950525
Gene lists read by software from the paper's tables and supplementary files (Rummagene). Names were converted to human gene symbols, whatever the organism studied; row order is not kept.

Column: v319.xml-Table_1-Gene
Genes (10): CYBA, CYBB, CYBC1, FERMT3, G6PD, ITGB2, NCF1, NCF2, NCF4, SLC35C1
